Paper: PMC8273913 (part 1 of 3)
Source: Rummagene, which extracts columns of genes from supplementary tables. Genes are given as human symbols even where the study used another organism, and not in the table's order.

Column: Data_Sheet_7.xlsx-Sheet1-name; Data_Sheet_7.xlsx-Sheet1-shared_name
Caption: Cytoscape determine the statistics of network such as degree, betweenness, and closeness provided in **Supplementary Table 6**  Click here for additional data file
Genes (105): ITGB4 COL1A2 SDC4 ITGA6 PDGFRA PTK2 THBS1 HMMR ZYX MYL12B COL6A2 ITGB8 LAMA4 HSPG2 IGF1 ERBB2 VAV1 COL6A3 CD44 BAD LAMC1 COL4A5 DIAPH1 RAP1B ITGAV ELK1 CAV2 COMP RHOA PIK3R1 LAMA3 MYLK ROCK1 PDGFRB HGF VEGFA SHC1 VASP COL4A2 COL1A1 ITGA3 PPP1R12A RAP1A ITGA11 EGFR VCL LAMC2 ITGA1 ACTG1 TNC MAP2K1 LAMA5 LAMA2 ITGB3 CAV1 FYN ILK ACTB AKT3 VEGFC ITGA8 PARVG GRB2 FLNA ITGB1 PIK3CB SRC PRKCB AGRN PIK3CA CD47 PDGFC LAMB1 ACTN1 SDC1 ITGA9 MET ITGB6 THBS2 PAK1 MYL12A CDC42 COL4A1 RAC2 PAK2 ITGA4 ITGA5 ITGA2 LAMB2 BCAR1 RAC1 CAPN2 TLN1 XIAP COL6A1 ITGB5 LAMB3 CTNNB1 ACTN4 SPP1 GSK3B FN1 MYL9 FLNB BIRC3

Column: Data_Sheet_3.xlsx-Modules_with_High_Positive_Cor-E-MTAB-3494
Caption: filtered. Selected genes for all modules are provided in the first data sheet of **Supplementary Table 2**  Click here for additional data file
Genes (1896): TSPAN5 KLHL6 SYTL2 RALB HDAC9 SLC6A6 PDGFC DEGS1 PGM2L1 ABCG1 MCC CLIC3 EMP2 ZBTB7A SPTY2D1 MNT B3GNT3 GDI1 TPBG PODN WNT5A GBP2 DLST RNF19B CORO1A PRELP OTUD7B HOXA3 CLIC1 PERP CD93 FTL KIF3B OPA3 STEAP1 PTGER2 STEAP2 HLA-E WNK1 MBNL1 HLA-DQB2 ADGRB2 TMEM109 ATL3 COL1A1 COL1A2 FSTL1 METRNL PPP6R1 THBS2 JRKL HDAC8 TUG1 PI4K2A LIPH SOCS3 ELK3 CCSAP RUNX1T1 GPR35 FRMD6 TRPV2 ADAM9 MOXD1 GSDME AHNAK2 STIP1 HK2 TNFRSF21 RARG MOB1A SBF2 OLR1 PDE4B GRN MYOF WNT2 NFAT5 PTTG1IP CORO1C JUP SYT17 GAPDH CBLC VSIG4 SLFN5 PLEKHA4 ITGB2 ASPH GLT8D2 GRK2 MYO5A FBXL7 PLXNC1 MAP3K12 SLC43A2 MICALL2 APLNR MAP1B IRAK2 RELL1 LHFPL6 SLA BLTP3B WEE1 MXRA8 HSPG2 CLTB RASA2 TSC22D1 ATP6V1D KDM2A PDIA3 DDX60L PPIC C1QTNF1 CD276 KCTD10 TAGLN2 TUBB GNG5 CD74 GAS7 CXCL16 ENTREP3 DENND3 FKBP15 RUNX1 PCOLCE ATP2B4 EMP1 LIPA C3orf70 PLAUR EPS8L2 USP4 ANKRD50 PARP4 ADSS2 NPL SLC25A24 MAFK MSRB3 CYTH1 XAF1 MRC2 VASN BTG3 LYN CDH11 LEF1 ITGB1 MACF1 HLA-DRB1 WIPF1 BHLHE40 BCAR1 CDC37 DPYSL3 PTPN14 GLYR1 UBR5 DOCK4 BMP2K FBXO32 SLC35F2 TALDO1 ADAMTS10 GEM MMD CDK12 H1-0 CAVIN1 ZNF281 NID1 ADGRA2 KLK10 LRRFIP1 CEACAM1 LCP1 ZG16B ELK1 UNC5B IRS1 PANX1 RNF40 GYS1 PLOD1 ISG20 FLNA CAPN2 CD300A B4GALT5 KLHL3 MAML2 EVI2B KCNT2 ERG VPS18 SDCBP LGMN CHMP1B CIITA PHACTR2 LGALS3BP YWHAH CACNA1C TIMP3 TMEM127 FPGS COL5A1 VPS37B CD59 RNASEL MID1 CDH2 SLC9A1 MAFG ADCY7 LIMK1 THEMIS2 PLCD3 NCEH1 PSMA5 TAF1C LTBP1 RIN2 PCDHGA6 APCDD1 MYL9 BICD1 IRF8 CR1 STRN NEDD9 THSD4 RDH13 SMC6 LEMD2 TNFAIP6 CDC42EP5 DBN1 PLXND1 LAMA4 ELF4 LGALS9 RIPK2 PLEKHG1 CTTN MYH9 PLPP2 CHSY3 ADAR TCF20 TGFB1I1 NUP188 ELOVL5 ELP3 MOB3A CEP170 PGK1 PIM1 MCAM WAS CEMIP CARHSP1 PRSS23 SFRP2 TGIF1 UHMK1 FLVCR2 HK1 TMEM54 PLCG1 POMP NFE2L3 APBB2 STOM LRRC8C FAM50A RCN3 PFN1 SLCO4A1 SASH3 FADS2 CTHRC1 KYNU DOCK9 LIMS1 SDC4 S100A10 PTPRE SEMA3C TNFRSF10B TES SMG5 NALF1 PHF13 TOP1 PILRA SREBF1 GLDN TMEM132A GSN RARRES1 CFI GREM1 CH25H GPNMB SELENOW UBQLN2 RASSF2 CARD11 COL5A2 PPARG SLC39A4 ST3GAL2 ABCA12 MAST4 SPTAN1 MACC1 DDR2 B4GALNT3 HMOX1 PELI1 CYBC1 CLEC11A MRTFA NELFCD EGLN3 PPT1 TMC6 IGFBP5 CLIP4 CNIH1 DCN MYL12A AKIRIN1 GSTP1 YWHAZ CLIC4 FZD1 IQGAP1 CMIP SDS TUBA4A PLAU LDLR TRPS1 FIBIN HLA-DRA SLCO2B1 CNPY4 ITGB6 IL1RN GPR183 PTPRH SFT2D2 RAB34 CSNK1G2 ITGAM SEMA4A LRCH1 CD53 NCF4 FHL2 CXorf38 HLA-B MDK SLC75A1 COL4A2 KDM5B PSMD1 C1S KCNK1 SLC16A3 SMARCC2 YWHAG PCDHB10 VNN2 TPM2 RBMS1 ISLR AP1S3 EHD1 OTULIN IVNS1ABP JAM3 A2M TENM4 ATP6V0B DOCK2 TOR4A HOXA13 ESYT2 SLC22A3 ANTXR1 FSTL3 PHLDB1 RCSD1 WWTR1 ATOSB VCL NCKAP5L IL2RA ENDOD1 COL15A1 RCOR1 APOL1 ARL4D DTX4 MTMR2 LIMA1 CELSR1 WDR1 ETS1 PLK3 IFNGR2 DESI2 SPARCL1 TBC1D10B CXCL1 EZR SOX11 RAP1A ENO2 INF2 NCF2 ASB6 RALA CHML GLMP FN1 ALDH3B1 STX11 KBTBD2 C1R CXCR4 ZFHX4 RRAS GPC1 ARHGAP23 PIM3 PICK1 GRINA IHO1 AKAP5 PLEKHA2 EPS8L1 LASP1 CRISPLD2 SAMD5 FMN1 SLC44A1 ACTN1 SFMBT2 HK3 ITGAX PVR TMEM119 CCDC80 BLACAT1 ARHGAP42 LZTS1 CXCL14 CD151 FAM177A1 DGKQ LHFPL2 THBS1 PLCB3 ALOX5AP ACBD3 MXRA7 GSTO1 ARMC6 MYADM GPRC5A FLOT1 DYNLT1 RECQL NOX4 TREM2 ACTB GPX8 CDR2 ANKRD13D TBX2 PRXL2B USP54 S100P CD84 ARPC5 TREM1 GUK1 MET LPCAT4 C18orf54 NPR2 ARAP1 POGLUT3 CUX1 DUSP3 BCL9L TRIM59 ARRB2 ENTPD1 SUSD1 ATP6V1E1 SF3A2 PALM TMEM165 MDFIC NAB2 CAMSAP2 COLEC12 TMOD3 KCNN4 ITGAV ST14 SLAMF8 SESN3 KCTD20 LMO4 CARD19 MYO1D OSTM1 CNN1 GLI3 SBNO2 PTBP3 SLFN11 ARHGAP27 FPR3 SLC4A7 PTGIS TSPAN1 DGKH PRRX1 MYO1F DLAT ACAP3 MGST3 MCM6 COL5A3 DGKA CYBB CD163L1 AKT3 TTLL12 FHL3 FGD5 CTSS SHROOM1 TNFRSF12A COL8A1 H2AZ1 NTM CGREF1 HCLS1 STAT5A PDGFRB HCFC1 PSENEN PLIN3 CLSTN3 ADAMTS7 BCR COL4A5 JAML RAI14 CTSK TRAFD1 RNF44 IDS CLDN12 CDKN1A RGS12 PPP1R13L SULF1 ITPRIP OSBPL11 HOXB6 DIAPH1 RBFOX2 TGFB1 MYD88 TLN1 PROCR NAB1 SLC11A1 LOX FZD2 SLPI PKM TACSTD2 MAPKAPK2 CD44 SRPX2 DDX5 PPFIA1 ECT2 SLFN13 COL18A1 CCR1 UBA6 MAF MFAP2 RFTN1 FBLIM1 HERC4 LPP REEP4 NT5DC2 MACROH2A1 ALS2CL STK4 CD83 RAB3B FGF7 NFE2L2 CRYBG2 PLEK2 DCBLD1 INAVA COL11A1 GPC6 CTSC IGFBP4 CCND3 ITGA5 TUT7 ABCA1 SACK1E CTNNB1 CYBRD1 ENC1 ARHGAP26 PKP3 BAD RASA3 ROCK1 MYLK MMP28 SPECC1 ARRDC3 DHCR7 HRH1 ACSL4 TUBA1C GRIPAP1 RHOC TMCC3 ACP5 SLC17A9 SLC67A1 TP53 SNX8 ACOT11 RNF149 TNFRSF1A OSMR ST8SIA4 AMN PPP2R1A SLC39A10 DCHS1 EPHA1 FMNL1 KLF16 CALM2 PAPPA GRAMD1B PICALM PPP3CA ASAP1 AUTS2 CPT1C MINDY2 PDLIM7 PIGU TRIM38 ARAP2 IGSF6 CALHM2 DOCK5 PRKD3 GLI2 ATP2C1 S100A16 HMCN1 CDH6 COLGALT1 ABCC1 KLF4 IFI27 MMP2 MED15 ANG SORL1 PIK3IP1 FOSL2 CERS6 ELOVL1 SYNGAP1 BANP ENPP2 DIO2 ZEB1 ADA2 ITSN1 MGLL ADAMTS2 TINAGL1 STS STK10 OSBPL5 NOD1 ATXN7L3 VIM CYTH4 SPAG1 TRAK1 ATXN1 SCARA3 PLEK LRFN4 MST1R FXYD3 GNG12 ZNF521 NLRC5 CD4 SCARF2 EFEMP2 AFAP1L1 CRIP2 DOCK6 SLC12A7 TPP1 INPP4B PTGS1 SLC2A3 CBL LGALS3 LEPROTL1 ZFP1 TMPRSS4 LDLRAD4 STAT2 GMFB AGRN CDC42SE1 ADAM17 NHS PRDM8 TRIB2 GRK6 PLEKHO1 MFGE8 PNPLA6 YWHAB BMP1 ANXA3 CHPF ARPC4 STK38 VAMP3 TPST1 ADGRE5 ZNF532 SNED1 PDGFRA SLFN12 PTGFRN PCYT2 PLXDC1 RNH1 NLRP1 CAPN1 SEMA3F EEIG2 CD58 GLIS2 PML MXRA5 NECTIN2 WWC3 COL12A1 ENO1 WFDC2 ORAI2 GFPT2 RELB EFR3A P3H1 MYH11 GGT5 ZNF217 ACTG2 MYL6 TNRC18 ICAM1 CRABP2 MGAT4B KIAA1549L SERPINH1 NET1 DDX60 PIP4K2A UNC93B1 PTPN12 CTNNA1 KLF7 POFUT4 PAK1 TNFRSF19 FKBP7 JAK3 GPX1 CORIN RTL8C MS4A7 PLEKHM1 ASAP2 IL1R1 TCF4 GAL3ST4 IL2RG PTK7 MCL1 MIDN APOL6 TSKU CTSB EMILIN2 IFI16 KIF13B TAFA5 TWSG1 ZDHHC20 LUM RCN1 OLFML2B LRRC15 OAT CTSZ ALDOA MMP12 GNL2 PIAS3 C11orf96 LSP1 PPP4C TCEAL9 SDC1 SLC35C1 DPF2 PHTF2 TPCN2 NCOR2 ADAM10 ARPC1B CDH3 AP2M1 MFHAS1 ACTR2 TMEM184B H4C15 PYCARD SDCBP2 CACNB3 MIDEAS SPARC MMP14 GALNS ABRACL PSMB8 CD47 EMB HMGXB3 BAIAP2 CASP8 UVRAG CYTH3 MAP3K8 PLD3 IL16 CLDN7 NRP2 ACTG1 TRIO EMILIN1 RAC1 ITGA3 CSF1R CASP2 AQP9 TRAF3 TGFBI ARL6IP5 SPRTN SQSTM1 AKAP12 SSBP4 EFNA5 TNFRSF11B TAGAP HYCC1 CCM2 PRKDC SERTAD3 ATP6V1A SLC43A3 FASN PREX1 PRR15 LAMB1 ST3GAL4 VMP1 RAB8B FUS PSME2 EHBP1L1 ADGRG1 TLR4 TRANK1 PCDHGC3 CSGALNACT2 ZSWIM4 APOE CTSD IQGAP3 ACTN4 SLC6A8 GPR153 ARF3 SH3PXD2A DACT1 MFSD1 EVA1C EXOC1 FEZ1 NT5C2 ATP13A3 CMTM7 LRRC32 NUAK1 STAB1 PYGB MOV10 RP2 GASK1B PTMS REEP3 NFATC2IP ADAM12 DTX3L MYL12B SLC15A3 RHOA PRKCH RAB14 TRAF2 PARVG PLEC SH3GL1 STX4 GMIP XPO1 PROM2 BCL2L1 KCNAB2 NMI DCBLD2 RTL8A STK24 PPP1R2 ARPC2 RGS1 PMP22 CD82 HOMER1 IER5 CYB5R3 PTAFR UBE2D2 DCK LPAR6 FBN1 EREG PAK2 DHCR24 BASP1 S100A6 ENG FERMT2 DNAJA2 ID3 SECTM1 POLG PDLIM3 SIPA1 RASGRF2 ATP10A CACNB1 TRIM37 CFH SUSD6 NID2 MME CASP10 CHPF2 LILRB4 MTDH ARSJ EGLN2 XYLT1 CD200 IL1R2 HLA-F EPHA2 TIMP2 ATP11A TRIP6 MEX3B TAX1BP3 SGIP1 BSG EPHA4 HSPB1 GABRE CSRP1 RAPH1 COL10A1 NNMT CLIP3 DUOX1 FMNL3 RAB23 CDK5R1 RIN3 TGM2 MAP4 FOXL1 CDC123 ANXA7 OGFOD1 AHR ARRDC2 HLA-C SLAMF7 ISM1 RNF39 TIPE1 SLC36A1 PATL1 FCGR3A TYROBP UACA SAMD8 KLC2 TP53INP2 TMC5 EIF4A3 PLAT ERAP2 ARID5B VPS72 LPCAT1 TMEM176A SULF2 CTSA NREP MAP4K4 ARHGAP30 FANCA SOX4 CALU CNN2 MSL1 FRRS1 LGALS1 TRIM47 EPSTI1 SF3B4 ZDHHC7 F13A1 JPT1 MISP MMP16 MAX GJA1 ETS2 DENND2B AMIGO2 TBK1 RHBDL2 EEIG1 PSAP NECTIN4 FMOD SLC44A4 SNAP23 C19orf33 EFNB2 PRICKLE2 IL1RAP COL6A2 PLSCR1 RAB11A MAFB CHSY1 SPINT1 CD86 SIPA1L1 CAPZA1 GNA12 WBP1L DKK3 EVPL CD9 HTRA1 LPAR5 PNMA1 ZYX B4GALT1 MAP7D1 GPAT4 AHNAK ARRDC1 LAD1 DAPK3 SPOCK1 H3C14 SHROOM3 SHROOM4 KLF12 PDPN MAST2 CAMK2N1 LAMB2 MEGF6 HIP1 FGL2 SH3PXD2B CLEC5A CHORDC1 ECM1 HAPLN3 ARHGAP31 ADAM15 CCNG2 ERO1A PEAK1 LTBP2 SLC3A2 VSTM4 SRSF2 SHISA5 STON1 DSE TIMP1 YEATS2 ILDR2 UBE2I PSMC3 PLEKHG2 C3orf80 ACVR1 TNFRSF10D TUBA1A NPC1 ZFYVE26 FRMD8 HSP90AA1 SAMSN1 PLXNB2 CANT1 ANOS1 TNFRSF10A BTBD1 FGD6 CCP110 APOC1 ITPR3 GNA13 ITGA2 TANC2 MBOAT2 IFNAR2 EDNRA ARHGAP9 MAL2 LBH KRT23 SORCS2 PMEPA1 DBNL COL4A1 LMCD1 DGAT1 HECW2 MFAP5 PPFIBP1 PSMB10 PIEZO2 LMO7 DST BAX FYN EXPH5 COL6A1 SEMA6B GXYLT2 ANKRD22 SERINC2 ADAMTS4 FHDC1 ARF6 ADAM19 MUS81 COL8A2 P3H2 LAMC2 ODF2L RASSF5 RIOK3 PLK2 PRPF4 SGPL1 TBXAS1 DPYSL2 CBLB KLF6 PTK6 ATP2C2 NME1 SFXN3 DRAP1 PON2 EVI2A GRB2 FBLN2 AEBP1 NCKAP1L BCL2A1 SOCS4 VCAN DNM2 ABL1 MGAT3 C5AR1 GTF2B NSDHL MTCL2 KIF26B TMEM43 PLOD2 STK17B SPON2 SGPP2 CYBA TFPI IL10RA SLC2A1 TM4SF1 ANGPTL2 CSNK1E PRAG1 GNS TPM4 ZMIZ1 PEA15 ATG2A NOTCH3 TEP1 LMNA PYGL OSTF1 ETV1 USP6NL AP3M2 PLXDC2 HLA-DQA1 BAZ1A LPIN2 CD14 MROH6 SP100 FAM114A1 TNIP1 FNTB JAG1 ARHGAP1 CLEC7A GPR68 ROBO1 MSR1 NAV1 S100A11 TDO2 GLA PPL NIBAN2 HLA-DQB1 P3H3 MSN CHN1 SLC5A3 ARL4C TTYH3 CALD1 IRAK3 ITGA1 VOPP1 C3AR1 TWIST1 TFE3 VSIR SEC23A SMURF1 SYPL1 B2M CEBPB SERPINE1 PIP4P1 ABLIM3 HMGN4 CTSL LUZP1 COMP CAPN5 TSPO IL15RA ANTXR2 INHBA GNB2 GNB4 PRICKLE1 TMEM200A MAP4K5 CAPZB GNB1 TRIP12 MPZL1 COL3A1 IER3 DOCK10 GALNT10 TMEM154 GLIPR1 CAP1 SH3RF1 KCP ARHGEF17 CSK DGKD TCF12 TMEM44 ATP6V1B2 TNFRSF14 ITGA4 GTPBP2 SDC3 ANKRD10 FBRS NME7 ITGA11 CAVIN3 RNF145 BMPR2 WNT7A GOLM1 COTL1 SH3BGRL3 KIF5B CDC42BPB ADAM22 ATP8B2 HTATIP2 DPY19L1 PTPRC SLC44A2 TP53RK MGP UNC13D ZEB2 BTBD19 SCD INPP5D PRRC2C MARCKSL1 TAGLN OSBPL10 BIRC3 LAT2 DYNC1H1 ABCC3 SPP1 BGN KIRREL1 ARMH4 THY1 OSBPL3 FAM20C AXIN2 MAP1A SERPINB9 DDAH2 KIAA0930 DYNLT3 PLS3 PNKD TRIM14 F3 TNFAIP2 FADD GIMAP4 CPXM1 AP2B1 UGT8 AMBRA1 SLC2A5 HEXA SERINC5 NHERF2 TULP3 VARS1 MPZL2 PPP1R15A RASAL2 LDHA SPAG5 FKBP10 FCHSD1 MASTL SH2D3A BPGM MVP APOL2 ARFRP1 ZNF703 S100PBP C5orf15 JUNB SNX30 BACE2 HPSE NQO1 ARHGEF2 SYT8 PXDN NUFIP2 ARL15 PFKM CDH17 LAPTM5 PADI1 HIF1A TBC1D2 LAYN SUSD2 VASP TRAM2 PRMT2IP LITAF CNOT12 NT5C HOPX HLA-A PADI2 AMPD3 PFKP CRTC3 MCOLN1 TRIM21 NES TBL3 IFITM3 TMEM158 SPRED1 AGPAT4 MTPN PLPP4 ZC3H12A FAM110A SLC12A4 SKI AFAP1 RELT QKI HGS ABR TPI1 SNX10 MAN1C1 CNN3 GSK3B CAV2 TYMP MRC1 ANXA11 NALCN APOD OCIAD2 TSHZ2 ABHD17C TAPBP KIAA1755 SCUBE3 KLF8 SKAP2 ANXA5 SANBR IL3RA MAFF MARVELD1 FERMT3 ZFPM2 RHOG UBA1 PROS1 PRSS22 MEF2C MNDA ALDH1A3 CCL18 ACTA2 RND3 LRP1 PI15 UBC HLA-DPA1 ADAM8 STRA6 CD55 BCL3 CHST15 SMIM3 RAB7B RALGDS ATG9A KIF15 ST6GAL1 PCDH1 RAI1 ITGB4 LAMA5 ZNF469 DAPP1 LRP10 ADAMTS12 P4HA1 STAT6 IER5L PGRMC1 RAP2B SEMA4C LRRN1 CACNA2D1 SCPEP1 HCK CCDC71L PPDPF B4GALT4 CDK2AP1 MITF SHISA2 LTBR ST6GALNAC1 REL ZNF462 FRYL HTRA3 RNF213 EPS8 SLC45A3 PHLDA3 CDC42 TNFSF4 PIEZO1 TMEM219 RAB7A SEMA7A H2BC21 PFKFB3 PLS1 LAMC1 DYSF PLEKHO2 PDE10A ADGRG6 KIF3C F2R SCNM1 CD209 NABP1 ARHGAP45 NCS1 NEK6 HOXB4 IL18 BNIP2 ST3GAL1 SGCD TMEM123 C6orf132 RAB31 STING1 CELSR3 CALR MORF4L2 KLHL5 NEURL1B DVL3 MYH10 HNRNPM SPRED3 ADAM28 FMNL2 PEDS1 COL7A1 ITGB5 IL4R CAPG NFKB1 TMSB4X POGLUT2 CST1 ACTR5 FKBP9 PRKCI KLF5 RANBP9 NEDD4 PITPNM1 PARP9 GPX4 IRAG1 PECAM1 FBXL19 COL6A3 ARHGDIA ATG16L2 VSIG2 ADCY3 MEF2A RNF24 XXYLT1 ADAMTS14 RTN4 P4HA3 LDAF1 TSPAN9 VAV1 GPATCH8 GBP3 PLP2 DUOXA2 C1QTNF3 APLP2 TRIOBP TMEM45B NADSYN1 TRIP10 MMP11 DNAJC13 DAZAP2 TIAM1 ARHGEF7 ANXA1 PPARD HDAC7 ZNF316 ABHD3 TTC9 PSMD13 NAMPT TEAD1 KRT19 TNK2 ANKLE2 ZNF267 ST6GAL2 GPR137B SLC45A4 DNAH2 TENT5A BNC2 NFKB2 HLA-DMA TMSB10 MICAL1 PALLD SYMPK GANAB TNFAIP3 PKIA SDR16C5 SSH1 PDE4D ZNFX1 POSTN PRDM1 BNIP3L LIPG TNFRSF1B CTTNBP2NL TNC SH2D3C FUT3 PSME1 CNTROB LOXL2 MN1 LAMA3 MICAL2 PHF20 PBXIP1 FNDC1 GOLIM4 CDR2L TGFBR1 CLMP PRR5L ANXA2 C1QTNF6 BCL10 MSLN LCP2 DOCK11 C3 KCNE4 MATCAP1 STX6 EDIL3 FXYD5 IL7R SNCAIP TIE1 RUNX2 ACTR3 CSTB TELO2 MPZL3 C1GALT1 TMEM26 SHC1 FLNB SRGN IFNGR1 LRRC8A GIPC1 SPI1 CFL1 PHC2 EFNA1 SETD7 ITM2B AKAP11 PCDH18 SLC37A1 SPON1 SPHK1 SLC12A2 NFE2L1 SSC5D TPR SCEL SFRP4 SEMA4B GBA1 TOMM34 PRDX1 ITGBL1 PTPRA MYH14 SRGAP2 ZDHHC3 CAST SH3KBP1 UGCG LAMB3 DIS3 KIAA1217 NKD2 CPVL YAP1 HFE SLC35A4 APOBR CTLA4 TTL BCL6 SPTLC2 CAMK4 SLC7A7 RBMS2 PSMA4 SLCO3A1 E2F3 MS4A6A SMYD3 ANO1 SUN1 SKIL GPSM3 PRPF8 TSPAN15 SPRY4 SMARCD1 SRC ITPRIPL2 IFITM1 FAP NFATC4 SERINC3 ZFP36 VGLL4 EHMT2 ATP6AP2 EFEMP1 CMTM6 COL16A1 PIK3C2B AKNA XDH CMTM3 MYO1E PLIN2 TGFB3 LCK SGMS2 CCN4 SYNC LOXL1 GNAI2 NBL1 PLEKHB2 GJB2 EHD2 UBE3C TCP11L2 FCGR2A NFKBID HLA-DPB1 EIF4G2 KCND2 SAT1 ARHGEF16 FAT1 COL22A1 CSF2RB MLPH ACSL5 TMEM204 ATXN2L TRAF7 ANXA6 IGFBP7 CFL2 SPSB1 SNX29 VDR FNDC3B USH1C DOP1B SYNPO2 PLOD3 ADAMTSL4 AXL RC3H2 TGOLN2 MYO9B CHMP4B DEF6 CD248 CORO2A CCN2 ITPKB ARHGEF1 UBE2Z IL15 NAP1L4 ARHGDIB SPATS2L ROR2 UBALD2 CSPG4 ZBTB17 SIGLEC10 CDCP1 PTPN1 CEMIP2 TRIM22

Column: Data_Sheet_3.xlsx-Modules_with_High_Positive_Cor-E-GEOD-15471
Caption: filtered. Selected genes for all modules are provided in the first data sheet of **Supplementary Table 2**  Click here for additional data file
Genes (874): PRSS23 DCBLD1 PLPP4 LACTB NUAK1 HILPDA PDLIM7 HNRNPLL PCNX4 LAMA2 NT5DC2 MMP2 DKK1 TRPS1 FAP MFAP2 PPP1R3B MPHOSPH6 CLEC11A PDLIM3 PTK2 ANKRD50 VWA5A STS HOXB7 HSPB1 SPARC TMEM200A USP14 SLC44A1 TRPC1 HOXB2 SH3PXD2B MAP4K4 MEGF6 TXLNA XRCC4 BRD3OS MEX3D EHBP1 RIN2 NUMBL MYH9 DTX3L IRAG1 WDFY3 PLBD2 OSMR CRISPLD1 SERPINA1 F3 TRIP10 INTU PI15 TTC8 TRIO MAP1B LRP10 SLPI CBR3 DNM3 ADGRA2 COMP VCAN C1QTNF3 RCBTB2 FBN1 NBPF20 ALOX5 PHF14 DUSP23 MSRB3 NBL1 NEURL1B TMEM87A FGD6 MMP14 TOP6BL STK38 MYOF SFT2D2 PRKCI DNTTIP1 NAV1 ANKRD10 SKIL LAMC1 UNC5B LRRC32 MFGE8 DVL3 ATP11A TUBA1A HGF LXN PGM2L1 CDK7 GSK3B SPTAN1 CCP110 VCL GPR68 GPNMB TMSB4X COL1A1 PLXDC1 GLMP ATP10A SERPING1 NHLRC3 PDLIM5 IL1R1 DDX60 CBFB CTNNA1 PGM2 B4GALT5 DOCK4 RCN2 CD9 CHST14 VEZT SDCCAG8 PIAS3 TMEM119 CYGB LATS2 AKR1B1 SLC16A14 HMCN1 GSDME YEATS2 CMTM3 COL6A2 CHML GPX8 DIO2 KLF7 NRP2 IQGAP1 INHBA RTL8C CYTH3 PHLDA2 TPRG1 KCNT2 WNT2 FAM50A HTRA3 SGPL1 MAGED2 C3 GASK1B DENND2B SUGCT XYLT1 PDLIM4 SLC16A4 LIPG LRRN1 ZNRF1 TNFSF4 KLHL2 ACBD3 SGIP1 PLXDC2 NOTCH2 YAP1 ZNF365 SPICE1 CAMSAP2 PDGFRB TMEM43 NAP1L3 COL11A1 AHNAK2 PPP3CA CAMSAP1 ZNF462 WNT5A RAB34 TMEM185A ENDOD1 BBS7 QPCT CDH3 LRRC15 SH3RF3 CARD6 SGPP2 NEK6 CDK6 ST3GAL1 PITRM1 PTK7 MPZL2 PIGG GGT5 SAMD9 ZC2HC1A OXR1 KDM5B C1S FAM168A CTSD ZDHHC20 COL6A3 LUM IGFBP5 COXFA4L3 TGM2 ANKH CCDC80 IGF2R INPP5F KIAA1217 MMP28 CRISPLD2 BACE2 DKK3 PRKD1 PDPN JRKL LCN2 PFKM FAM171B EFNB2 MINDY2 DYNLRB1 STEAP1 LRP12 RNF217 ARHGAP21 ANXA11 COL5A1 CALD1 BNC2 FKBP14 BCR CDS2 GDI1 BMAL2 BRD3 ZNF281 EIF4E2 CST2 RRAS MARCKSL1 ITGAV SDC4 NINJ2 GPRC5A KIF26B ADORA3 KLHL3 LMCD1 TTBK2 FMO1 COL8A2 IFI27 TGFB2 MAP4 SYNDIG1 VANGL1 ENG PALLD ASAP2 FKBP10 NUP133 NOTCH3 C1R HSPG2 HIF1A GXYLT2 LIMS1 TSHZ3 TSPO SESTD1 RUNX1T1 IFIT2 TRIB2 SFN ATP2C1 KLK10 PLXNB2 GSTP1 MSRB2 SPATS2L CSTB CDC42BPB UTP25 FNDC1 DESI2 SGCB PDZD2 CAP1 SYTL2 PHF12 MBOAT1 MIB1 CETN2 RNF168 TULP3 PTTG1IP IST1 TNFRSF21 TFAP2A IER5L SMARCA4 ANXA2 ETV6 IL1RN FRMD6 FLNA PCDHB14 SYT11 SPON1 UACA RAB31 AHNAK CTDSPL SOX4 CST1 PLS3 ATP6V1E1 C1RL COL15A1 RRAGC LRCH2 EFEMP2 ALKBH6 BPGM BTBD10 CHI3L1 EDNRA FBXL2 SMARCA1 MORC2 CFH CEP162 NRP1 ADAM9 AKIP1 TMEM158 ABCC10 MAP4K5 TWIST1 LAMC2 TBC1D2B PLEKHA8 RUVBL1 EFNA5 ISM1 ZNF621 CBX1 CHSY3 OLFML2B BCLAF3 LAMP5 LMBR1 DPYSL3 ACVR1 ALS2 SPAG1 PLSCR1 EMILIN1 ANKLE2 TAGLN2 STEAP2 TSC22D1 PLAT PJA1 COL16A1 PUM1 NCEH1 BMPR2 ACACA ISLR LDAF1 ADAMTS2 FZD2 ARHGAP26 MX1 CYB5R2 ZEB1 MMP1 ADAM12 MVP IFI44L EPHA3 EPHA4 LGALS1 ITGA3 BICD1 HOPX DBN1 HCFC1R1 MBTPS2 TRIM59 DPY19L4 SLC20A1 TPD52L2 SPOCK1 GLI3 PLOD2 FHL2 ZNF703 ZCCHC14 KYNU HECTD2 SSPN CFI AMIGO2 C1orf216 NUFIP2 MRC2 ATP6V0C PARP9 FKBP7 PDE10A MTMR2 ITGB1 SUSD6 JKAMP ATP6AP2 TRIM37 ANKRD6 COL8A1 SLC24A3 FER DYNC2H1 RGS4 GNB5 CCN4 NT5C2 CTSA CHIC2 DOK5 S100A13 DNMT3A S100A16 SEMA3C GLIS2 MN1 USP18 PTPN13 MGP PTGFRN RPE NREP PMP22 ERMP1 RTP4 CCDC14 NTM PKDCC EMP2 HOXB6 PKM ARL3 CEACAM6 PTPRG JUP COL10A1 PAFAH1B2 ZBTB41 PLA2R1 VGLL4 LTBP1 CXCL5 IFT80 PNKD C5orf24 CNIH4 ARMC9 KRT6B BBS2 ELK3 GEM TMEM185B SERTAD4 NOX4 SDC1 RAB23 GAS6 LAMB1 BHLHE40 CLEC5A GREM1 NISCH FSTL1 JPT1 SFXN3 ITGBL1 MFAP5 TGIF1 HAVCR2 CEBPB SCD MICAL2 CTSK MITF MYO1E OAS3 CDKN2B FAM185A POSTN PDP1 TUBB LMO4 SLC1A3 ZNF738 SNX9 CD55 EFHC1 SERINC3 CD59 PAPPA WASF1 UXS1 SUPT7L UBA1 SH3PXD2A SULF1 DIAPH2 PKD2 BHLHE41 PCDH7 AEBP1 YWHAH NUP85 RCN3 PFDN4 PRICKLE1 EPDR1 DIP2C OLR1 TRIP6 TMPRSS3 GLG1 AP3M2 TNFAIP6 IER3 FN1 ECM1 ITPRIPL2 ZFP90 GNAI1 ZNF512 HDGFL3 PLOD3 RTL8A TCF12 MPZL1 THBS2 NPC1 TMEM204 SPRY4 CAPN1 HSD11B1 SUPT20H TIMP1 KITLG MET NAGA DACT1 RASSF8 TPST1 EDIL3 ITGA2 LNPK CAPRIN2 CDK19 CELSR1 BANP CX3CL1 FOXL1 MPV17 SLC6A6 ITGB5 HTRA1 FBXO32 LY6E MXRA8 THY1 CFAP300 VPS8 CMTM6 SERPINH1 PLIN3 TNFRSF10B TM4SF1 PPIC TSPAN2 EFS PLAU C5orf15 SHISA2 CACNB3 DPY19L1 ETV1 SMYD3 ADAMTS6 CD58 KIF3A SFRP2 RAC1 DYNLT3 COPS8 LTBP2 LGALS3BP GM2A NHS PDE1A ABR HOMER1 MICU1 PLAUR UBE2E2 SLC71A2 AGPAT4 CD109 GORAB INPP4B VPS41 SYTL4 EGR2 ZC3HAV1L MYL12B LOX DDX41 PRICKLE2 DAGLB TANC2 ENO2 CTHRC1 HMGXB4 TLR5 TIMP2 SF3B3 COL3A1 KIAA1755 SRPX2 AUTS2 PCNX2 LZTS1 PON2 ISG15 CALU TEAD1 ZDHHC7 LOXL1 SPIN4 F2R LRRC8A PLXNA1 MAST2 RHBDF1 FLOT1 ASPN ENC1 HARS2 GLT8D2 KRT19 CDC27 DDR2 FZD6 CAPN2 TWSG1 COL4A1 TREM2 NALCN IFI35 ZMYM4 PRRG1 RBMS2 PTPN14 DYNC1H1 ANO1 TMTC3 KRT23 RARRES1 WWTR1 ZNF532 COL12A1 ANTXR1 AP2B1 TCAF1 VASH1 TMTC2 NPR3 KATNAL1 APBB2 ABI2 COL18A1 MRAS KLC1 BCL9L RUNX2 KRT7 CLDN11 CAPG RSAD2 CXCL16 MARVELD1 NBDY SPIN1 HEXA PRR16 LPCAT2 FAM114A1 SMURF1 F2RL2 ATL3 TMF1 HOXC6 MLLT11 STX6 PDGFC PMEPA1 PDGFRA IRS1 SPIRE1 RPL26L1 S100A11 XAF1 PLEC STK3 S100A6 CLIC1 PHC2 PKP4 THUMPD2 THBS3 ZNF83 TPBG ADO SELENOW ACTN1 TSHZ2 APOL1 LRRC49 FZD1 PCOLCE JAZF1 BMERB1 SQLE SLC9B2 NIT2 RASA1 CDH6 SIPA1L2 BBX IFT54 JAM3 CST4 KHDRBS1 TPM4 HIP1 ITPR3 RHOBTB1 GLI2 CCNB1IP1 ZFHX3 ADAM10 PRTFDC1 AGT IL15RA ANOS1 GALNT10 S100P TRIM6 PRKG1 POGLUT2 LAMB3 RASAL2 CKLF WDFY1 LEPROT TMEM184B HOXA3 APLP2 GJB2 LGALS3 HEXIM1 DLG5 CTSH RNF149 PRRX1 TNFRSF11B MGLL TRADD PFDN2 COL4A2 CCDC92 FAM131A ADAR WDR47 RBFOX2 PTS SVIL MBOAT2 EIF5A2 MXRA5 TNFRSF10A TAOK1 SLC12A7 EVI5 UBQLN2 CTSE CST3 SLC10A3 HOXB3 PHLDA3 ACOT9 TAFA5 ULBP2 POGK IFI44 TTL GJB3 MOXD1 POGLUT3 B3GALNT1 IL13RA1 IGFBP4 ADAMTS12 CD276 BIK GABRP NID2 IFNGR2 TMEM47 COL5A2 ZNF300 RIPK2 SFRP4 CCNL2 DROSHA F5 IRAK2 SNAI2 P4HA1 WDR19 PNMA2 ASPH ZCCHC24 TRIM47 STK38L ATL1 PFKP CDH11 P3H1 GPC6 BGN TMCC1 HK2 LRRC42 KIRREL1 S100A10 DOCK7 COPS7A PABPC4L RALBP1 CKAP5 IL1RAP STX2 SMS COL1A2 CXCL8 OSBPL3 TTLL5 MLLT3 MREG

Column: Data_Sheet_3.xlsx-Modules_with_High_Positive_Cor-E-GEOD-18670
Caption: filtered. Selected genes for all modules are provided in the first data sheet of **Supplementary Table 2**  Click here for additional data file
Genes (1478): PI3 FANCD2 VPS37B SAC3D1 ASAP2 SACK1B DBF4B BAIAP2 DVL1 TTC9 MALL SDR16C5 SUMO3 TPRG1L TSPO BLOC1S3 GJB3 LAD1 UBAC2 COPS7B GMDS RPL7 ADGRG1 NCAPD3 GNB1 ADAP1 RASA3 MTHFSD FBXL6 TNFRSF21 APOL1 NDE1 SHFL APH1A FAM222B DGKH NUF2 TAFA5 CDC25A IRF1 HOXA3 AQP5 CCDC68 ADGRF1 RPRD1B RNASEH1 NFE2L3 FUT3 HMGB2 TSPAN1 AP2B1 SEMA4B PLEKHA7 UHRF1 PIGG DUSP4 MLPH PROSER1 PTPRR RBM42 LAMP1 UCKL1 SLC68A1 BIRC5 TIMM29 TRAP1 FLOT2 SAPCD2 POLD1 TRIM11 PPP1R14C GTF2IRD1 KNL1 B4GALT7 ABCC1 PEX13 TTC9C SPRED2 SEMA3F GAPDH JUP EPS8L3 CYP2C9 DHRS13 CDC25C EREG FZD5 ATP2A2 KLF3 ZWINT ACTN4 HSD11B2 BHLHE40 PGGHG PRR15 RAB11FIP5 DMBT1 NECTIN2 ZNF777 XPO1 IQGAP3 PGK1 RHOF DGCR2 PEX11B DNM2 TRNP1 NAGS SLC67A2 ORC6 FAM3D CEACAM5 CRIP1 ZNF341 ARRDC1 XAF1 MYD88 CCNA2 ACTN1 CNNM4 KDELR2 ZNF282 GANAB EPHB2 KCTD5 CDC45 AP3D1 TSPAN5 MCM10 PLEC KCNE3 PITPNM3 ATG2A GPI ARL6IP6 ARL14 STAMBP H2AC25 UBN1 NDUFS1 RAI1 MCM5 LPCAT2 KLF5 PPP1R26 MAP4K4 ZHX1-C8orf76 OSBPL3 RNF126 ADCK5 H2AX MUS81 LMNB1 CHAF1A SLC25A37 MMEL1 PDIA4 ARF3 STAMBPL1 GMPPA MARCKSL1 CDC42BPA CENPK RASSF7 FERMT1 OSBPL10 LRR1 PKP2 LAMC2 UBE2M NADSYN1 USH1C CLIC1 IPO9 IGSF9 CLIC3 NPR3 NMT1 IRF9 GPR35 FUT4 PEX14 STIL PSMB9 LAMA5 CLTB MCM4 MKRN1 DLG5 MGAT3 PFKL TRIM15 SHB DTYMK EFNA5 MRGBP IGF2BP2 POU2F3 MEAK7 CBX4 SPAG5 CDC20 MOV10 KIAA1217 OVOL1 HLA-G NCAPG2 SERINC2 GPR68 ADPRS DSC2 CAPN1 UNG HK1 FAM3A CD164 MAD1L1 EDAR DOK4 BAG6 BUB1 MYO19 ERCC6L ASPM ABCC10 BCL2L1 IL15RA TRPA1 CNOT12 PROC NPEPPS EPHA4 SH2D4A SLC45A3 MROH1 XPO4 C1GALT1 ZDHHC9 MCU TMEM41B SAP30L ANKRD22 HMGA2 ADAR ATP2C2 KCTD1 BIK PPFIA1 PRKCZ SAMD9 DNAAF5 VANGL2 RNF183 TNFRSF10A POLRMT WARS1 TTK SPINT2 CDCA8 H2BC12L NDC1 TMCO6 HARS2 ITGB8 TRIP10 RUVBL2 PLXNA2 BLCAP DDX49 RNASET2 AGMAT GPSM2 DHFR APLP2 ARHGEF18 CEACAM1 ILF3 ID1 ACE ALDOA OIP5 CENPV CEMIP PLAAT2 C6orf136 MVP TMEM62 PNPLA3 FXYD3 STYK1 PPP1R13L PABIR2 TRIM29 DPY19L1 COL17A1 SHCBP1 SLC12A7 ABCC3 ADAM19 NEMP2 ZGPAT HELLS MRPS5 SSRP1 BDH1 OAS2 TNNT1 MPZL1 SCNN1A ITGA6 NPC1L1 MUC5B TFF1 RAB10 TTC7A SMURF1 RNF207 OXR1 LY6E CBFB SLC4A2 RACGAP1 JADE2 CPOX MNT TNS4 PPP4R3B CELSR1 ALS2CL BCAP31 RNF44 SLC2A1 SGO2 AMBRA1 TNFRSF10B PIP4K2C MMP3 STK25 TRAIP CBLC CDK2 ADAMTS6 RNF24 IRF6 POLQ IL1RN CLDN4 DQX1 YTHDF1 CHTF18 DCBLD2 ESM1 AURKA FTSJ1 MCM3 TK1 DLG1 TGM2 PMAIP1 SPIN4 UQCC3 COQ4 LGALS3BP SHC1 DOCK9 NRIP3 AUNIP LRRC8A PSMB2 BCL2L12 DTL TMEM184B TM9SF4 TTC22 SLFN5 PSMD3 HNF4A CKS1B PLXNA3 PYGB PSRC1 ACOT7 SHISA2 GSS GAK GDI1 KATNB1 HGH1 PBK ABCA7 CD55 ELL3 NECTIN4 SLC16A5 PRMT7 PROM2 CANT1 CLDN2 EGFR BRD7 SRD5A3 SLC39A4 EXO1 ARF6 BMP2 FOXD1 HOXA13 HOXB6 PDIA3 OSBPL5 NSDHL RANGAP1 FADD EMC8 TEDC2 GTF3C2 H2BC9 AP1S1 THEM6 KIF13B GYS1 ZDHHC3 FUT2 LRCH1 KIF18A ATP11B HLA-F CST6 DONSON PNKP UBE3B AIMP2 IRX5 PRR11 DIAPH1 WRAP73 PCLAF MYO1A ERO1A CAMSAP1 WIPF2 PHF20L1 BCL10 OASL PUF60 PSCA PLAUR TFF2 SMIM5 MTFR2 CNPPD1 TYRP1 LEMD2 UBE2C AGFG1 NUDT21 TMPRSS3 ITCH SLC52A2 LATS2 ETV5 TALDO1 VSIG2 SUDS3 CNOT11 BARD1 RNF39 LY75 PHF12 ITGB5 HRH1 DDX60 TAPBP BLACAT1 CDK1 GTPBP2 BCAR3 DENND6B SMPD3 KDM4B PRKCI HLA-B SLC52A3 BUB1B KIF2C LIPH SGPP2 IGFBP3 MON1B JPT1 ATG16L1 CENPU EZH2 HS3ST1 ST6GALNAC1 MYH14 ZNRF1 PSMC4 DKK1 VASP MARK4 NCKIPSD XYLT2 RMI2 PDXK ATP1B1 PTTG1IP GIPC1 FBXO22 ZBED2 PPP2R2A MOGS SLC44A2 TLCD1 FOXF2 RNF187 RHBDF1 DFFA RNF26 DNAJA4 PSMG4 TECPR1 NBEAL2 MXD1 KIF11 EIF2AK1 TINAG PAWR PGP COL7A1 KLHL27 SIAH2 KLK10 TMCC1 AGRN FANCI DDIT3 CCDC61 RRM2 TPX2 FAM120A SBF1 SLC6A8 SERPINB4 UBA1 ADAM10 RAD54L OSBPL2 NDFIP2 SGPL1 STK31 CDCA3 RCAN3 DSG3 SACK1A NR1I2 NAPRT ATAD2 MSL1 RC3H1 DNAJA3 FOXQ1 IRF7 ADAM8 MST1R GPX2 FLAD1 CYP2J2 ESYT2 PLOD1 TPBG PAK1 WNT10A MBD6 NUP50 STING1 ZDHHC7 FAM149B1 WIZ ERBB3 PSMC3IP GALNT5 GPR87 APBA2 PRAG1 ALDOC EHMT2 TMC5 HHIP CDKN3 TOP6BL PRPF31 HJURP TRPM4 E2F7 FOXC1 PRC1 RELB GID8 PAQR4 HMGXB4 KCNK6 BRIP1 TMEM171 APOL2 TACC3 TRIM7 HDAC1 IL1R2 RPE EPHX4 YEATS2 BST2 QSOX1 MICALL2 UBE2T GPR161 STRN4 LIG1 PRKAB1 WASL NCAPH VAPB MROH6 TNFRSF25 PRR14 SDC1 ZNF367 PRKD2 CYTH2 ARHGEF5 TMC6 CDCA2 EGLN1 AGR2 IHH DMKN MCM7 CSNK2A1 TLE3 FANCA PIMREG SMAD3 ADGRG6 NSUN5 PPFIBP1 CPT1A SHKBP1 ENTPD6 PMEPA1 CAST DNAJB2 SRD5A1 TRIM41 CDCA5 DDX41 TUBB SLC4A11 CLDN23 PLAC8 CENPF BCR CCNE1 S100A10 SLC17A9 MED15 TRIP13 GALNT10 EPS15L1 PRR13 SPRY4 SYT8 NET1 SQOR CBR1 ATIC NSD2 INPPL1 CDH3 DIDO1 POFUT4 LLGL2 SEMA4G KCNK1 AK4 ENO1 DNAJC9 SLC45A4 TMOD3 RBM33 RIOK3 COL13A1 KCNN4 ABHD2 JAG1 TJP3 FIRRM CGN MTX2 MCM2 E2F8 TOB2 CORO2A ZDHHC16 PELO NQO1 MOCOS EFTUD2 GJB2 TICRR CDCA7 CD80 ARHGAP1 SHROOM3 TPI1 PIDD1 GPR39 XDH REEP3 NUMA1 TM4SF1 ACP6 GOLGA2 MTMR11 USP18 PSMD2 PPME1 UBE2I ITPRIPL2 LRFN4 TAP2 RCOR1 DUSP7 KRT19 BMAL2 ZFP41 KRT6A COASY KRT13 TUBA4A MUC17 SMG5 KIF18B ALDH3B1 C1orf116 NR2F6 OVOL2 LRRC1 NTM TCF3 PLEK2 CENPI RILPL1 DIAPH3 ITGB4 VEGFA IRS1 SLC44A4 SOWAHC CCL20 PDCD2L PRPF6 IFITM1 HAPLN1 AP1S3 LRRC8E FUCA2 SH3RF2 ELMO3 CCNB1 ILRUN ENO2 ANLN C5orf34 TSLIG2 SLC35F2 SERPINB5 SPC25 IER5L AMIGO2 SLC22A23 IGF2R ZNF142 CAMK2N1 SSBP3 NEIL3 CTDSPL PIEZO1 GDPD3 EZR UNC93B1 INTS5 H4C8 MET EML2 MEGF6 VANGL1 DGKA ARHGEF16 TUBG1 TOR4A GMFB PREP S100A14 GABRP INF2 MUCL3 SNX33 TMEM158 SNRPA GALNS NUDT19 SCAMP2 GNA15 CDS1 NAT14 LAMB3 LMTK2 LACTB AATF TAGLN2 C6orf141 C19orf33 CDC25B ARFGAP1 ZDHHC23 DR1 NLRC5 PNKD CASP8 PKP4 MUC16 PTBP1 NPAS2 ASF1B SRRT DDIAS TYMS DCTN5 KIF4A CST3 CPNE1 CES2 IL20RB EPHB4 CLDN12 ZDHHC20 SMARCA4 CSNK1E RAC1 PRCC PTTG1 CD82 N4BP1 RAD9A KRT8 RDM1 GSK3B MAPK14 RUVBL1 POLB GALE MCM8 GPR157 ACOT11 DTX4 TRADD ATP6V1H TMEM45B RALA SLC29A2 WRNIP1 SLC25A13 BMP4 C3orf52 TOP1MT HYOU1 NGEF AHNAK2 EFNA4 CERS6 TES NUSAP1 SLC44A1 BEST4 LY6D RAE1 GTPBP1 SH3RF1 FHL2 B4GALT4 CAPS KLK11 CRCT1 PLK4 FUT6 SPATA2 SRRM2 HKDC1 TCF7L2 KHNYN ARHGAP32 SLC35E4 DDX23 SLC12A6 ABHD11 LRP8 OTUD7B SLC35A2 PFKP TNIP1 MYOF PLEKHA6 EHF KMT2D LGR5 EPHA2 PAK2 MGLL HSPBP1 KPNA4 KIF14 TMEM41A DEDD2 BAZ2A MX1 ZMYND8 NDNF ERMP1 SSH3 HOXB7 FRMD8 D2HGDH ATP7B SKA3 OPLAH DEPDC1 KNSTRN EIF4G1 HOXC9 PLP2 C2 CHD2 ISG15 BAIAP2L1 TMEM54 ITGA3 RCC2 RAB11FIP4 SIRT7 RAB25 MTA1 FA2H RAD51AP1 NKIRAS2 RIPK4 AJUBA TRAK1 NEK2 ACSL5 BRD4 MTRF1 TMEM44 APOL6 UQCC1 P2RY2 H1-0 ZNHIT2 CCDC88C RRAS HOXB5 PLAT PTK2 OAS1 RETREG3 USP54 SH3KBP1 MYRF ITGA2 ATL3 PTPRH IRF3 CSTB FXYD5 SCRIB ANO1 HOXA10 ASPHD2 TAP1 YAP1 MAP3K9 EPS8L2 NAPEPLD GORASP2 MAD2L1 KMT2A SPC24 STK26 NFATC2IP CAPN5 TBL1XR1 AGAP1 IRS2 PLEKHA5 ELF4 MTG2 RREB1 LMO7 C4BPB OSBPL7 LMNB2 CYP2C18 DDX56 MYEOV CAPRIN2 INAVA KIFC2 KRT16 MAST2 SFN VPS33B CMPK2 TIMELESS PAFAH1B1 ZG16B TMPO UBE2S CYP2S1 PATL1 RTKN LOXL2 TMPRSS4 BRD2 FLNB LRATD2 MISP VARS1 PRMT5 B3GNT3 LARP1 TICAM1 SACK1H SLC19A1 CRYBG2 CDK12 CEP55 RAB22A PTMA PKM JPT2 ZNF185 SLC67A1 NMU NAB1 TIPE1 FGD6 SLC7A11 WNT5A ABCB6 CFLAR LACTB2 MYL12A SLC39A11 WDHD1 OAS3 POLE2 LPCAT4 CACNB3 KLHL17 LAMA3 DLGAP5 FARP2 F3 RTP4 HLA-C GTSE1 PIF1 PDCD6 NUP62 NHS CLSTN1 GRTP1 SGMS2 CCDC85C SLC10A3 MSLN MIA NHSL3 F12 BROX NTHL1 ASPHD1 UBA6 GRP CENPN PATJ DKK3 ZNF526 ORC2 TRIM16 KLHDC7B OBSL1 LPP PKP3 TMSB10 MBOAT7 TNRC18 TRAF4 HGS H2BC5 TMEM92 GINS1 NELFCD CTTN PARP3 FAM199X PPP1R21 WDR90 UBE2L3 LAMP3 S100A6 ZNF276 MAP2K1 EHD1 CDCA4 ENDOD1 DNPEP SHISA5 HEXIM1 ALDH3A1 MGAT4B AFAP1L2 EIF3B FGFBP1 MLC1 KIF23 BPNT1 MORC2 MYO10 ABTB2 FOXM1 PARP10 RELA CTNNA1 LYPD6 TNK2 KRAS MMP11 PRXL2B CD109 LFNG CHMP1A NT5E FOXA1 KCTD13 GSDMB CCHCR1 PABPC1L STK24 AHNAK RAB1B CAPN8 TPD52L2 DNAJC5 ESPL1 PLXNB2 SACK1D TFCP2L1 CHPF2 TEAD3 PITX1 ARHGAP23 CASK UBXN7 SFXN3 TYMP HMMR HSD17B1 IER5 NCAPG KIAA1549L PPDPF USP6NL CCNB2 PPP2R2C VGLL1 SLC15A4 ST3GAL1 TGOLN2 CEP72 TMEM185B VILL PIK3CB XPO5 SH2D3A MACROH2A1 HERC6 FAT1 MEN1 SMC4 C6orf132 PLXNA1 UPF1 PCDHB14 CARD11 RAPGEFL1 KIF20A SCEL SF3B4 ARL4C TFDP1 SF3B3 KCTD21 TTLL12 SLC23A3 ALKBH6 TOP2A ZNF696 DUOX1 ENTREP3 RUSC1 ISG20 KNTC1 EPB41L1 IFI35 BICD1 LYPLA2 DOCK5 BATF2 ZNF703 PIK3C2B PTBP3 F11R EPS8L1 BRI3BP DNAH3 KLK6 H2BC12 SQLE UBFD1 AP1G2 FEN1 KLHL7 STAT6 GPRC5A BAK1 CSTF2 MICB LONP1 ZBTB7A VAC14 SPPL3 PTGES FNDC3B B3GALT4 DGUOK DTX3L NOL3 EGLN3 PLOD3 XIAP SPATS2L NKD1 TMEM63A STAT1 LARP4B KIAA1671 VPS9D1 ATAD5 MARK2 KDM2A SEC14L4 KRT15 ASL CDCP1 FLYWCH1 NUDCD3 RABEP2 EPHA1 PTPN14 PABIR3 DHX58 GINS2 SLC1A5 LASP1 STK39 EFNA2 MREG LZTS2 KHDRBS1 CDA GATAD2A MCCC2 TUFT1 UBE2H NRP2 BCL9L TCF19 HK2 MELK TRIM59 PMCH PTK6 EPPK1 IRAK1 STEAP3 STRIP2 HELZ2 ICMT EHBP1L1 TGFA INPP4B MRPS15 ULBP2 AOC1 MACROD2 PSMB8 SRC ECT2 CHEK1 ARHGEF2 HPS3 ZDHHC5 VGLL4 S100A2 ANXA11 MBOAT2 CARMIL1 GJB5 TRIM56 YWHAZ KLC2 COTL1 SLC75A1 NOL4L IL1RAP KRT7 IFI6 PARP9 MAL2 WDR54 MMP28 PCDH7 UBALD2 TRMT1L MMP14 GFUS IFIH1 ABHD17C PARP4 ITPR3 SEC24C UBE2Z SRPK1 XRN1 RNPEP EMP2 PIAS3 SOX9 TRAF7 TMEM170A TNFRSF14 S100A11 CABLES2 IFI27 SFXN1 PHACTR3 RSAD2 DHCR7 PPL BAG4 TRIP6 CKAP2L CDK10 KIF15 SPTLC2 DGAT1 CTSE VDR RHBDL2 RNPS1 H2AC6 LSR EFNB2 EVPL HPCAL1 TFAP2A KDM5B CDC6 RBCK1 NTSR1 FHDC1 MRPS30 GSR H2BC21 PTPRF HMGA1 NIPA1 SMAGP TMEM177 SFTA2 RAD51 SLC6A14 CYP4F3 RCCD1 AVEN DGKQ DDX60L PLAAT4 GMPS DPP3 ACTMAP PRELID3B SCYL1 DEPDC1B PSD4 CCDC150 GCNT3 ADGRF4 NCOA6 EFNA1 UNC5B CEACAM6 HS3ST3A1 FHIP1B DNASE1L1 GRAMD1B ERBB2 SHARPIN GPR107 S100P PHLDA2 GTF2IRD2 ASPH SPDEF NAV1 FAF2 CFAP251 FOXL1 GBP3 PERP DIS3L2 KRT18 SLC9A1 AP1G1 MRPL4 BAIAP2L2 DNAH2 UGGT1 SGSM3 PARD6B SMAD6 ANKRD11 PML TROAP SALL4 MKI67 ST14 KLK8 SLC13A5 SPRR1B MAP3K11 YIPF6 S100A16 RHPN2 AP3M2 FSCN1 U2AF2 CCNYL1 KMT2B RETREG2 CDK6 CENPM MYO1D TAF4 TFF3 IGF2BP3 CENPE
